Source: Rummagene, which extracts columns of genes from supplementary tables. Genes are given as human symbols even where the study used another organism, and not in the table's order.

Genes (5): POU1F1, PRL, PLOD1, POMC, BRD2
Column: diagnostics-14-00170.nxml-Table_1-Unnamed_0

Paper: PMC10814282
